Paper: PMC7810651
Gene lists read by software from the paper's tables and supplementary files (Rummagene). Names were converted to human gene symbols, whatever the organism studied; row order is not kept.

Column: 432_2020_3382_MOESM1_ESM.xlsx-Sheet1-Genes_included_in_ready-made_Human_Cell_Cycle_Regulation_Panel
Caption: Supplementary file1 (XLSX 12 kb)
Genes (82): ANAPC2, ANAPC4, ATM, ATR, BAX, BCCIP, BCL2, BIRC5, BRCA1, BRCA2, CCNA2, CCNB1, CCNB2, CCNC, CCND1, CCND2, CCND3, CCNE1, CCNE2, CCNF, CCNG1, CCNG2, CCNH, CCNT1, CCNT2, CDC14A, CDC16, CDC20, CDC25A, CDC25B, CDC25C, CDC34, CDK2, CDK4, CDK5R1, CDK6, CDK7, CDK8, CDKN1A, CDKN1B, CDKN2A, CDKN2B, CDKN3, CHEK1, CHEK2, CKS1B, CKS2, CUL1, CUL2, CUL3, E2F1, E2F2, E2F3, E2F4, E2F5, E2F6, GADD45A, GTF2H1, GTSE1, JUN, KNTC1, KPNA2, LGALS3, MAD2L1, MAD2L2, MCM2, MCM3, MYC, PCNA, PLK1, RAD1, RAD17, RAD51, RAD9A, RB1, RBL1, RBL2, SKP2, TFDP1, TFDP2, TP53, WEE1

Column: 432_2020_Article_3382.nxml--Gene_symbol
Caption: Germany. The CCR5 transcript was detected using a mixture of gene specific primers (Table **1**)  Primer sequencesCCR5CCL3CCL4CCL5GAPDH
Genes (5): CCL3, CCL4, CCL5, CCR5, GAPDH
